Paper: PMC3936757 (part 2 of 2)
Gene lists read by software from the paper's tables and supplementary files (Rummagene). Names were converted to human gene symbols, whatever the organism studied; row order is not kept.

Column: supp_gkt1161_nar-02071-m-2013-File010.xls-CHD8_targets-Table_S2_3_List_of_CHD8_target_genes
Caption: Supplementary Data
Genes (1873): BLZF1, ZNF146, GPSM3, ARIH1, HNRNPL, HAUS1, TSACC, POLR2K, C5orf24, TOB2, LPP, GIMAP8, MCM7, PROSER3, NDUFA9, CCDC88A, RUMY1, HSPA4, PTCD3, CHD2, CTNNA2, LETM2, WLS, FUBP1, COL5A2, ZNF569, METTL15, COPB1, BCL2L12, SLC25A40, USP49, TMEM38B, RHOT1, CLCN3, ZFAND5, RSL1D1, SNRPF, NDUFS3, TSLIG3B, DPH5, H3C6, ATG16L2, DLX3, RLF, SRGAP1, KIAA1586, CNOT4, BAHCC1, PDE3B, EIF3F, SPECC1L, PSMC3IP, PFN2, ALG10, ID3, GRK5, CENATAC, JRKL, ISL2, BRD8, MED6, CALU, CLTA, HSPA9, ZNF579, PPIB, ZC3H15, AFG1L, BLOC1S4, ETAA1, CGGBP1, ZNF184, PCBP2, SNX17, TRIM27, USP7, FDPS, UBE2J1, DCP2, EGLN1, MRPL16, AP1G1, CCDC66, CNOT1, SP1, LSM14A, SRSF2, NEURL4, RNF139, LSM4, CTNNA1, TPD52, VEZT, FADS1, RABL6, TWF1, ZKSCAN2, ASPM, SMDT1, LTV1, PSMC6, NDUFC1, LANCL1, RCOR3, PTEN, TUT7, MTERF4, USP30, ZFP30, ZFX, KLHDC2, ATN1, COX6C, EMC4, TMX2, CENPF, MRPS10, RO60, NFIA, RBM34, EDEM2, ORC6, RPS29, CCNT1, DHRS13, JARID2, AIFM1, GLOD4, XRN1, NFATC3, REV3L, DNAJC2, FXN, UBE4B, ABHD16A, PABPN1, TSLIG1, PPP2R5C, MRPL38, FCGR2A, GSTCD, ZBED3, TMED2, MLLT11, SMARCC2, TOMM7, TRUB2, CENPC, ANP32E, H2BC21, FLOT1, ADAM17, IGFL4, PARK7, THAP1, CSNK1A1, SNX2, CHM, NUP210, DDX5, RBM27, MVB12A, DPF2, PAN2, DPAGT1, MYNN, CERS5, PSMC2, DYRK3, LIN7C, CAMSAP2, RNF25, NRG2, PXDC1, SLC38A2, DCAF8, COX18, IRAK1BP1, B3GALNT2, PRELID1, EMSY, USP36, MSANTD3, SLX4IP, RTTN, PYGL, PEX13, HOXB3, DEDD, LRRC1, INTS2, GBE1, RPL23, FKBP14, RAB2B, MLLT3, ZNF790, RFT1, RPL14, RTCB, TXNDC12, TSC22D1, TTI2, EIF3L, NPM1, G2E3, GALR1, MTCP1, CNNM2, MRPS16, NFIL3, SP9, MLH1, TRAF6, ILF3, PSMA3, NDUFB10, TMUB1, PIP5K1B, ISY1, GBF1, NCLN, FBXO36, SPCS2, TRIM8, HADHB, ZNF143, SNRNP27, KLHL24, RBM15, EDRF1, HOXB4, KDSR, SECISBP2, H2BC9, BAG2, DIAPH2, ZBP1, PUM1, RYK, HSD17B14, NFAT5, DRAM2, XRCC2, CDC45, RPL34, ZNF34, GPBP1, COPA, FASTKD3, NR2F2, ANAPC7, NUP35, MORN4, PIGW, AP5S1, ZC3H4, H2AC18, SRSF11, ALDH18A1, RUFY1, OGT, NUBPL, LRFN1, RAB33B, R3HCC1L, ARL3, RBBP4, STAG2, CEP95, NOL8, THAP7, AMBRA1, ZKSCAN8, MTERF1, PFN1, APPL1, ANXA7, JPT1, PEX10, CXXC4, SMC2, BTBD2, ARHGAP11B, DUSP11, DTWD1, OSBP, ELF2, USP8, DIDO1, CHD8, WEE1, ATF7IP, IWS1, INTS8, TMEM209, SPRY4, MRPL1, TM9SF1, UGDH, GGNBP2, STIP1, DAD1, EHBP1, TMED7, TGDS, MESD, RPL39, LENG8, SUCO, SFPQ, BRIX1, MMADHC, ATF7, PPP2R5A, UBE2C, CTDNEP1, CHUK, STARD7, MRPL19, DBT, COPS6, GRIN2D, PFDN2, APP, UCK2, MSMO1, CDC6, NELL2, FBXO5, KMT2E, SEC61G, MFAP1, PHGDH, MRPL3, SPHK2, DIMT1, ANXA2R, DHX16, ZDBF2, NUDT2, SERBP1, UCHL3, NFIB, MACO1, ARSK, TM9SF2, RPTOR, YIPF1, MAML3, METAP2, PSMD14, RNF6, KNL1, ARFRP1, SGO1, RPN1, SMYD4, HSPA4L, ZNF571, MYG1, AGPAT1, MRPS24, YARS2, H2AC13, MBOAT1, LTAP1, RPA2, DMBX1, GALK2, PSMB6, MAP4K5, POLR1H, ACIN1, GMNN, XRCC4, SF3B4, TRA2A, ABL1, SLC7A10, UVRAG, GPATCH8, SQLE, MRPL18, BORCS6, PBRM1, AIRIM, CDC27, TRRAP, ISCU, RPS11, NAA50, OXLD1, TRMT10C, FXR1, NKIRAS2, FBXO8, MMAA, CCDC6, RPL28, NDUFS1, MTR, MINPP1, ENSA, UBXN8, MPHOSPH10, CEP250, ZSWIM7, PPP1R10, SPIN1, ARAF, TXNDC9, SDHAF4, SPCS3, FAT1, DIPK1A, SEPHS1, NCK1, KLHL8, TM2D3, WDR81, ZNF326, TTC23, PTCH1, IFT74, ARL6, HNRNPA2B1, ING4, SKIDA1, GTF3C6, ZMYND8, PANK2, CREBRF, GOLGB1, SLC1A5, NAB1, H2BC13, APOLD1, NAT10, TRAPPC13, DRC8, GLUD1, AASDHPPT, H4C11, BTRC, DDX23, ARPC5, ZNG1B, BAG6, BCCIP, N4BP2L2, TUBA1B, CWC22, SLC35E3, ZNF638, RPS6, ALG10B, VPS33A, VPS13B, DMXL1, RAC1, USP16, ASXL1, NT5C2, ARRDC3, METTL16, PSMA5, FAM13A, ACADM, KDM5C, WDR45, NDUFB6, PTRHD1, WNK1, YIPF4, RBM25, NGDN, UBB, TMBIM4, ANKRD50, TDG, RPS4X, PRKD2, DDX21, USP1, TIMELESS, WTAP, ACBD6, CSTF3, ZNF691, TIMM22, DMC1, PSPC1, KCNH1, STK17A, KDM4C, LARP7, TMEM128, RPL27, CISD2, SHROOM3, HOXC8, MSI2, POGLUT3, HOXC6, TRAPPC11, N4BP1, SCYL3, GNPAT, DHX33, XRCC6, LENG1, CDKN2C, SRRT, UBE2D2, ARL17A, ALG14, HOXA2, POP5, RPAIN, SLC49A4, NOM1, CNPY3, IFT56, CCDC83, RPL37, SAP30, TNKS, CLOCK, PMS1, CTNNB1, ZNF606, LPXN, RPF2, SNAPC1, TTF2, THOC1, SNRPA1, PGRMC2, PSMA1, HOXC9, SNAP23, RAP2B, DHX57, UBR4, MRPL22, H2BC11, NFXL1, STAG1, FAM120AOS, C5orf15, ELP3, DENND4C, ZNF562, TIAL1, USP48, SACM1L, PLD3, TLCD1, GLG1, ATP5F1A, FANCC, UQCRH, DNAJC9, BTAF1, MARK2, OSBPL9, UBA6, HOXB2, WDR76, CUL1, MARCHF5, NCOA3, CCNT2, ZNF197, CCDC90B, SMU1, IRF2BP2, KDM5B, KANSL1, HOMER1, ANAPC13, NDUFB5, RPL13, NUAK2, RPL35A, RPA3, ERBIN, C9orf78, ACVR2A, FOXO1, RRS1, PTPN14, PCNX4, C14orf119, DCTN4, IVNS1ABP, RPL17, LRRC41, GHITM, HEXIM1, TET1, SLC39A1, HAUS3, DPY19L4, GNPNAT1, TXN2, SPTBN1, PPIA, MRPL39, TXLNA, EIF4A2, SETDB1, RPL36, SLC4A2, NAA15, ANG, MRPL30, EPB41L5, EEF1G, SEC11A, GRAMD1A, ZNF25, YWHAE, SNRPG, CMC2, NMD3, NARS1, SPTLC2, AP1M1, ZBTB6, FAM234A, EXOC4, HMG20A, AGO2, GRB2, PSMB5, TNKS2, OTUD6B, ZNF615, KISS1R, RRM2, RPL15, HBP1, NUDT5, RCHY1, CALM1, WAC, ADK, ZNF646, ANAPC5, SCRN1, KNSTRN, MED31, ZFHX3, PIGU, ELOA, OLA1, CREM, MAD2L1BP, ZBTB45, HSPA1B, ZNF639, ZNF432, HEY1, MARCHF6, PSMA2, DLGAP5, SLC12A6, ATL3, SARNP, TBC1D5, HOXA3, RAD51AP1, NPM3, GOLGA4, TUT4, APOO, MPDU1, ZHX1, CDK7, TTC14, USP47, HADHA, POM121C, GNL3, KHDC4, FCSK, SKA3, THAP2, NUP155, CCDC97, ALMS1, MRPS33, TGS1, HNRNPC, NETO2, ELOB, CREB3L2, C5orf34, CITED2, HMGCR, RBBP8, MARS2, SMYD5, UTS2B, POLR1G, GADD45GIP1, RPS3, TSPAN33, STRADA, RAB30, VDAC2, SOX4, POLR3E, FBXO16, UBE2D3, HSPD1, KIF20B, SNRNP70, CLK4, DEPDC1B, RPRD2, PRRC2B, PRCC, MTX1, SSBP1, ZNF839, MED13L, RBM3, INHBC, MAT2B, PEX19, PI4KB, CISD1, RPS25, SGSM3, LMNB2, PDE12, PPFIBP1, PARL, DLST, GOLIM4, PRORP, VIRMA, EIF2A, ING3, CACYBP, PPP4R1, FRA10AC1, PTPA, NARF, TIMMDC1, UBA2, BMERB1, LSM6, ZW10, TMEM97, TNPO1, CD164, PRDM5, EMP3, HOXC10, FRAS1, PHF21A, RAD21, TRIP4, SNAI1, PSMB9, HDGFL3, ZC3HC1, RPS15A, TBCC, KDM4A, SLC33A1, RBX1, PRKG1, SMG7, DNAJC10, TGIF1, TCERG1, RNF44, PHF5A, TSG101, TTL, YOD1, LAPTM4B, MTFR1, POGZ, ANKRD42, CCDC137, ZBED8L, CLIC4, SERTAD2, UBE2B, ZNF518A, MOB4, SIRT4, ACP1, SNRPB, SLC20A1, ARL13B, STAT5B, WRN, CCNI, CAND1, SLF1, LUC7L3, H4C12, AKIRIN2, MAP4, TAF9, TAF11, ERLIN1, SMARCC1, EIF4A1, ARMC1, NFKBIL1, MBNL1, MPZL1, CHFR, TMEM59, SURF4, ATF6, PBX3, RPS3A, DHDDS, TTC32, IER5, PPP3CB, NIPA2, AZIN1, GOLPH3, NIPAL3, EIF2B1, ARB2A, CBX6, SCAND3, RBM23, KIAA0586, ZNF7, LZIC, PNN, SRSF3, ATE1, CNOT9, ARHGEF12, ATP5MK, HSP90AA1, RERE, TARS1, CAAP1, SDE2, ZNF77, PIKFYVE, PTPN4, ATP5MC2, RPS24, ZKSCAN5, ZBTB40, COTL1, PSMA6, WDR12, MTERF3, ACVR1B, DHX36, BRAF, CUL2, ATP5PB, NDUFS6, DIS3L2, BCAS4, NOL7, VMP1, HNRNPH3, HSD17B11, METTL14, PSMC4, SMC4, HSF2, ATP10D, NUCKS1, RPL38, HNRNPA3, PLS3, SEC22B, MTDH, PON2, GTPBP3, SNX9, ABCE1, OTUD7B, PTOV1, SALL4, AP3B1, PIK3R3, INSIG2, PRPSAP2, SYP, GAD1, ENTREP2, IFRD1, SLC17A5, NCKAP1, ARID1A, ZRANB3, UBR1, POU2F1, BBS4, NEDD1, GCSH, TOPORS, HNRNPU, CNPY4, SART3, PSMB1, PLA2G1B, ARL5B, ZNF512, IFT52, KCTD3, EHMT2, RPL22, ZCCHC8, SLC2A3, RBIS, ELOC, PCF11, MAP3K7, ZCCHC4, NOP2, RHOA, VPS4B, CCN6, TMEM87A, NCOA7, RPL12, PNKP, ACTB, H3C4, LRRFIP2, NDUFS4, CTDSPL2, TTC5, NUDCD2, GOSR2, NR2F1, PIP5K1A, ZNF350, ELOVL6, RNF7, NDUFC2, ATP6V1G1, RFX5, BRF2, FAM13B, CWF19L1, RBM33, COMMD3, TMEM165, COPZ1, UBAP1, WDFY3, PSMD12, RPS9, MRPS14, TTC31, PPP1CB, L1CAM, MGME1, OSGEPL1, TRIM37, SLIT2, RPL29, USP45, ARSB, ZFYVE26, ZRANB2, APEX1, DDX3X, DPP9, RIOK2, ROBO1, AASDH, ZNF608, SNAPC5, CLK1, ARL14EP, RPL35, TTC9C, CREBL2, TIA1, ZSCAN22, PRP4K, SPRY1, AKAP8, UTP25, CILK1, WDPCP, UBXN4, ERAP1, MICOS10, CDKN1B, CASP8AP2, RABGGTB, H4C2, NDUFB3, PCM1, POLR3C, NFKB1, FUZ, KPNA5, B2M, RAB34, CBLL1, AK3, CDC73, ETV1, NSRP1, DRC9, ZNF318, SPRYD4, MIER1, JADE1, EED, TOR1AIP1, ZNF428, ATRAID, AREL1, CLIC1, UBQLN1, FSIP1, MRM1, MRPS7, PSMD3, CDC14A, CITED1, ADD1, UBLCP1, RTN4RL2, GEMIN8, KDM6A, AP5Z1, RPL30, GPBP1L1, TMEM39A, ADGRL1, EFNA5, PRPF40A, TMX3, ACAT1, TBL1X, NDUFAF2, SPATS2, ZMPSTE24, CIP2A, CCDC106, EIF5A, PIGV, H2AZ2, RPL23A, BBS10, RUMY2, ICA1L, ZBTB5, SMCR8, C18orf54, SGK1, NBPF14, SEPTIN11, RPLP0, PFDN1, METTL18, NUSAP1, UBE2H, COX4I1, KPNB1, DENND5A, MSRA, SMG1, FEM1B, ECH1, ACTR3, ITGAV, BANP, SPCS1, CBX4, BLK, BBX, GJA1, RAN, DCAF7, YAE1, ZNF581, RMI1, TRIM52, SREK1IP1, LIPT1, MEX3C, MORF4L2, MRPL15, MAP4K4, NR4A3, H4C3, CDK5RAP2, CDV3, MTOR, DAXX, CFL1, GGPS1, CCNA2, MTPAP, GLI1, RBM19, XBP1, TOX, APPBP2, HNRNPUL1, TMEM230, PEX12, EIF4B, TENT2, RPS6KC1, FUNDC2, SKA2, CNN2, SLC35B1, PIGS, UNC45A, COX7C, SLC25A33, HP1BP3, ZNF226, RPL24, ATP5F1E, ZNF461, ZDHHC17, FNDC3A, GTSF1, SIK2, PPHLN1, PRPF3, ANAPC16, SUV39H2, ZC3H8, VWA8, SNX27, CYB5D2, WRAP53, LIG4, FARS2, LSM1, PRKCI, PPP2R2A, ZNF2, PSMD7, PRC1, TXNRD1, TRA2B, OGA, ZSWIM8, EP300, BTBD1, HSD17B12, NFKBIB, NCAPG, KIF27, RPL37A, AFTPH, MIGA1, NUP205, PDCD11, GEMIN7, CPPED1, PRR3, NFU1, KLHL21, KIF11, SENP7, LRRC27, HOMEZ, VCP, ALG5, UBE2K, CCAR1, ENAH, CFAP97, ETFBKMT, TAF1D, ZRSR2, ZDHHC5, USPL1, USP14, KDM5A, ABI2, FGD6, RASSF3, YWHAG, PHIP, GIN1, FASTKD4, TRNAU1AP, H3C10, AAR2, AKT1S1, SCO1, TSPYL1, CDK17, HIVEP1, PSMG1, CTNND1, SF3B6, WDR37, PRR11, INVS, ATP6V1A, TET2, WNT5A, H3C2, GNAL, UPF3B, NSD1, BMS1, ARHGAP5, LMBR1, MIS18A, PPIL3, CAMKMT, EXT1, AAGAB, SLF2, TOP2B, MRO, YTHDF2, KHDRBS1, SPATA1, EIF3E, FIRRM, MSL2, EIF2S3, ARL6IP1, SRP9, VAMP4, PDIA4, YBX1, GRWD1, MRPS35, CNBP, PJA2, NXPE3, FAM162A, CUTA, ZNF613, ACTR6, RBL2, PNRC1, GOT2, UGCG, SLC25A24, KDM3A, TOMM22, RPL7L1, MRFAP1, CPSF6, NUDT3, ISG20L2, TBK1, SRSF1, TNFSF13, KLF10, SOX5, FGFR1, TUBB, ATXN2L, CRKL, CASC3, UHRF1, ATP6V0D1, RAB13, TFAP2A, RAB9A, PPM1G, NPAT, RPL41, XPO1, STARD3NL, SLC25A3, GPANK1, PKM, LYRM2, GORAB, DLX2, TIMM17A, INO80C, TOP2A, FRMD6, SOD1, UTRN, RWDD2B, KRR1, VCPIP1, BCL2, TXNL4B, OTUB2, SEMA3D, DCDC2, GORASP2, FAF1, RBM8A, SMAD9, SELENOT, SNAPIN, CCT4, PAIP2, MPHOSPH8, TARS2, SNX13, MTREX, NUFIP2, EFCAB5, IGF2BP1, FBXW4, CDC7, PPP1R8, FOXJ2, RSPRY1, ARL4A, NECAP1, SECISBP2L, STIM2, NGRN, TMEM91, FRS2, ANXA2, FSD1L, LYPLA1, SNX3, SSU72, WARS2, MYL12A, CBX5, BSCL2, RBM7, THAP9, BRCA2, HCFC2, ANKRD40, AKAP4, GADD45A, NFE2L1, TRMT13, EMG1, ATF1, SHF, IRF2BP1, NPC1, H2BC15, CCDC167, ATP11A, HNRNPK, VPS45, SYNCRIP, FOSL2, SOX6, ITGB3BP, YEATS4, PPRC1, SUMO1, PTGES3, NOL11, CARD8, GON4L, OCIAD1, ACO1, SNX5, CREBZF, PHF12, COPS5, IKBIP, IRS1, KDM3B, MLLT10, AGA, CEP164, RAD50, RSRC2, MED7, ROCK1, BPGM, RAB3GAP1, LATS1, UBE2T, ZGRF1, DENND4A, BACH2, PPM1B, PARP1, SSBP2, SENP6, SGCE, PRMT3, NDE1, EEF1A1, HNRNPD, SUPV3L1, PLA2G4C, HMGN4, RNF43, NRBF2, VPS37A, OAZ3, LENG9, MTF2, MKLN1, UBE2L6, BRD2, TNPO3, UBR2, ATG16L1, KCNG3, MIA2, PCBP1, ATR, ZFAT, CCPG1, STX16, DHX35, MTRFR, WDR33, ZNF546, CCDC47, HUS1, NEBL, RSRC1, SSB, PNPLA4, NCOR1, QKI, DYNC2I2, CARNMT1, PSMB2, FBXL15, IDH3B, SLC7A5, ARV1, UFC1, EEF2, PRIM1, SKP2, PLXDC1, LMNB1, ELP1, BCR, KATNA1, DNAJC7, PIGL, NDUFB8, TTC33, CFLAR, LCA5, UBAP2L, KAT7, NSA2, GSE1, ZSCAN16, FBXO11, IP6K2, RPS27, PSMB3, PPM1A, ZNF207, TBL1XR1, NRAS, NXT1, ZNF213, EEF1B2, POLQ, MAGEF1, LSM8, STT3A, PRICKLE1, RACK1, BCAS2, TMEM222, DNAJA3, C11orf58, LAPTM4A, FZD8, KDM2B, ZBED5, SPAG1, H2AX, SON, LDAH, JTB, ID2, FAM43A, SCAF8, WDR5B, ENOX2, ANKRD13C, KIF18A, ECI2, AHSA1, H1-2, RPL11, STAM2, HEATR6, PPP2R5E, ACOX3, ACTR1A, CHRNB3, MYC, SMARCE1, CASD1, DNM2, ZFP36L1, METTL13, CYB5B, SRSF7, FASTKD2, ATG5, CETN3, EIF4G2, CSNK1G1, MYL12B, SPDYE6, IARS1, ZNF516, LBR, TFCP2, SYF2, LUC7L2, PABPC1, RPL13A, PHF19, PARP4, KCTD20, TNPO2, KAT6B, POFUT3, LTA4H, PLEKHA6, RPS15, URB2, TRIM7, NR6A1, CCDC102B, RNF2, NCSTN, APBB2, YAP1, BCL2L13, FAABTP, ADGRG6, ALKBH8, NDUFA3, ID1, ERN1, ADNP, RPL18, SYNPO2L, PITX1, PYM1, CCN1, NBAS, INO80D, TRPM7, SIX3, CEP135, MANBA, H4C5, HES7, WDR75, MCMBP, CFAP410, SOS1, ORMDL1, ARHGAP11A, RPS12, SNX1, ERLEC1, ABTB2, RPL26, ECHDC1, PAFAH1B2, SMARCAD1, STEEP1, NR2C1, TMA16, SPRED1, SSBP3, CA11, PTBP1, ADAM9, GTF2B, COX7A2, UBC, CLK2, NDC80, CNOT11, LMAN2L, RPS14, ZNF821, RBM4, BNIP1, USP11, CHRM5, ARK2N, RAB11A, SMIM19, ATP5PF, VTA1, RPL19, NXT2, POLR3A, BMPR2, WSB1, CECR2, ZZZ3, FBXO43, H3C7, PPP4R3B, BTF3, SNCA, NIFK, SEMA6A, FAT4, ELP2, ESCO1, COX5A, ADAR, CCNL1, NCOA4, FBXO17, UBXN1, ALKBH5, EIF2S1, ERH, TRMO, ZCCHC2, EML6, FOXO3, RAPGEF6, H2AC6, NEMF, TMX1, FLVCR1, TSFM, DNAJC27, JMJD1C, SOAT1, ZNF507, NUCB1, GSTO2, HIBCH, STAMBP, NRDC, C21orf91, RAD23B, MPC2, NMNAT1, RUMY4, C4orf46, UFSP2, NAA16, NDC1, ARMCX5, HSPE1, RBM39, HAPSTR1, ANKRD12, C6orf62, HSP90AB1, DDHD2, RNF4, TIMM21, MORF4L1, PRRC2A, PRDX1, CLPX, HACD2, RPSA, NOP56, TMEM123, MKRN3, ARPP19, ATG4C, CUL5, TM2D1, TMED10, HNRNPLL, OSGIN2, COQ3, NFYC, TMEM117, NMT1, MATR3, TNFAIP1, HSPA8, DNAJB6, CFAP418, ADSS2, CDKAL1, U2AF2, ADM, USF1, PNISR, NVL, CKS2, TCF12, RAB2A, VPS26C, YTHDF3, TMEM69, CYB5A, LIN28B, PACRGL, IGF2BP3, DHX15, TMEM107, GTF2E2, GSTA4, GBA1, TXNL1, TBP, RTN3, CSPP1, RPLP1, VPS35L, SDAD1, EXO5, GAPVD1, INA, TNRC18, TM9SF4, IMPA2, DMTF1, PPWD1, BNIP2, CAPZA1, NUDT1, RPS27A, NUCLEOLIN, HNRNPUL2, CLASP1, ZNF778, PM20D2, CENPL, NINJ2, H2AZ1, PBK, SGTA, MRFAP1L1, CDK13, BLOC1S6, CRY1, FANCM, UBL3, USP32, TRIM25, SMG6, RPS18, HOXB7, MED12L, PPAT, PSME4, UROD, GOLM2, SMC5, COX20, C2orf69, SMIM14, GABARAP, SIN3A, AJUBA, MLIP, H2BC17, ALG8, RBBP6, SH3BGR, BPNT1, PRKDC, SRRM2, EFHC1, GRAP, B4GALT7, SOCS4, EPRS1, DARS2, TRIM13, EZH2, KDM1A, ZNF460, NOL12, NEK1, CCT7, UBAP2, USP17L2, H4C8, TPX2, EEF1AKMT1, KLHL28, CCSAP, DCAF6, RPL4, ZNF667, RAPH1, CRYZ, ZBTB4, WBP4, RPAP3, KBTBD2, RPL10, CYP51A1, SLC11A2, BNC2, PPP2CA, URI1, RPL7, DNAJA1, ANLN, EIF4E, GRSF1, NAA25, CEP68, RPRD1A, IGFBP3, C1orf52, MARK4, RRM1, TTC28, FER, TAB2, MTMR2, STAU1, DFFA, SH3GLB1, NAA30, TMEM254, MTMR11, HMBS, HNRNPH1, HNRNPR, TRAPPC6B, ATP5F1B, IMMP1L, HFE, PCGF1, POLR2H, C1QBP, ECT2, KLHDC10, GRPEL2, TACO1, HACE1, ZC2HC1C, PAAF1, ZBTB41, SAP18, SCD, NUP43, SNRPE, MCL1, RUSC2, ZCCHC10, ZNF41, UQCRC2, TCF7L2, BCAT1, ELOVL5, TMEM33, GULP1
